Paper: PMC6743331
Source: Rummagene, which extracts columns of genes from supplementary tables. Genes are given as human symbols even where the study used another organism, and not in the table's order.

Column: v1.xml-Table_1-GENE
Genes (20): ICA1L, PROX1, FTO, TCF7L2, KCNQ1, POU5F1, RUNX1, ALDH2, HNF1B, RAI1, OASL, IGF2BP2, JAZF1, FCHSD2, INTS8, PPARG, CPPED1, KCNQ3, ANK1, CDKAL1
